Gene lists read by software from the paper's tables and supplementary files (Rummagene). Names were converted to human gene symbols, whatever the organism studied; row order is not kept.

Genes (152): ACE ACSS1 ADAM19 ADAMTS17 ADCY5 AFG2A AHNAK AKAP8L AMOTL2 ANKRD37 ARHGEF28 ARID5B ARL8A ARMC7 ARNT2 ASPSCR1 ATIC B4GALNT3 BCL2 BMPR1B BST1 C11orf52 CAMTA1 CAP2 CCDC88C CDC42BPB CDH11 CEP135 CGNL1 CHSY1 CLSTN2 CLYBL COL4A1 COL9A2 CPA1 CPAMD8 CRACD DDN DHX8 DLL1 EBF1 EFNA5 EGLN1 ENPP6 FAM110B FAT4 FGD6 FNDC1 FRMD4A GALNT2 GAS7 GNG7 GSC HDAC4 HERC2 HOOK1 HOXA2 HOXB1 HOXC4 HPD HPS3 HS3ST1 ICAM5 IL1B IL1R2 ILDR2 IMMP2L ITGB5 KAT6B KDR LMF1 LPCAT1 LRCH3 LYVE1 MKX MTMR7 MYH9 NBAS NEBL NFIX NHSL3 NKD1 NR2E1 OLFML3 OTX1 PARD3 PFN4 PHLDB3 PIK3R1 PLEKHA6 PLXNB2 POC5 PPP1R15A PRICKLE2 PRMT7 PROCA1 PROSER2 PRRC2A PRRC2B PRSS23 PTGDR2 PTPN14 PXDN RIF1 RIGI RIPOR2 RTP4 RUBCN SAMD12 SBF2 SCN1B SDCCAG8 SEMA6C SHANK3 SHQ1 SHROOM3 SKI SLC12A8 SLC16A12 SLCO2A1 SPARC SPEG SPMIP5 SPOPL SQOR SRSF7 STAM SUSD6 SVIL SYNJ2 TADA2B TBC1D16 TBCD TBPL1 TENT4A TENT5A TGOLN2 TIPE3 TLN1 TNXB TPRG1 TRAK1 TRRAP TTC7A TTLL5 TTR VPS25 WDTC1 WWP1 XKR6 ZC3H4 ZNRF2
Column: 40478_2025_2184_MOESM2_ESM.xlsx-Sheet_1_-_Supplementary_file_S2-Unnamed_15

Paper: PMC12750935
